Paper: PMC12796029
Gene lists read by software from the paper's tables and supplementary files (Rummagene). Names were converted to human gene symbols, whatever the organism studied; row order is not kept.

Column: 12672_2025_Article_4170.nxml-Table_1-Gene
Genes (6): PPARGC1A, AKR1C1, SNCA, APOD, APOE, CDKN2A
